Paper: PMC10967080
Gene lists read by software from the paper's tables and supplementary files (Rummagene). Names were converted to human gene symbols, whatever the organism studied; row order is not kept.

Column: 12872_2024_Article_3834.nxml-Table_5-Gene_Symbol
Genes (6): BNIP3, EEF2, EIF2S1, EIF4A1, HSP90AA1, RPS27A
